Paper: PMC6975549 (part 7 of 11)
Gene lists read by software from the paper's tables and supplementary files (Rummagene). Names were converted to human gene symbols, whatever the organism studied; row order is not kept.

Column: pcbi.1007607.s010.xlsx-Breast-Unnamed_0
Genes (2345): SOBP, MINPP1, SPINK5, KLK3, IGF2BP2, LAMA1, TLCD4, GLI3, GABRP, UPK3A, ANGPTL1, HES6, HMGA2, SELL, CDKN3, WWC3, CHMP4C, TESC, CCL8, MOXD1, IGFBP1, SH3GL3, SERPIND1, CA11, GIMAP2, MUC13, SLC1A1, LAMC3, ADA, EPSTI1, ADH1C, VSIG4, C1orf115, HOXA7, GREM1, PAK3, IGFBP2, PMP2, XAF1, NINL, NEU4, H4C3, IFI30, HERC5, CTSK, HLA-C, PPARG, CAPN8, LCP2, SFRP5, PRRT4, TMEM47, ENTPD3, TGFBI, FADS3, DRC9, BPIFB1, CFD, FYN, AMBP, LRRC32, H2BC21, PDZRN4, PCLO, ELAPOR1, S100A2, GGTA1, SLC4A4, PDZK1IP1, MXRA5, KIF1A, NAT1, PLD1, KLK12, TANC2, RETREG1, NUP62CL, SORL1, SPX, CD9, NMNAT2, KCNS3, MEOX1, CLDN10, COL22A1, SULT4A1, F2RL2, SOWAHD, CXCL14, GLOD5, ZNF789, PDX1, ADGRL2, CDC42BPG, PYGL, TIAM2, SPINK2, SLC22A17, GALNT15, KLK10, CCL20, CAPSL, PCDHB10, SST, MMP3, GFPT2, ADORA1, FREM2, CPEB2, ENO2, IL13RA2, LAMP5, IL20RA, ADCY3, PRRX1, BATF, S100A14, EIF1AY, SPOCD1, EMP3, PLS3, CRYM, LARP6, KLHDC9, SIX1, ITGB6, PARM1, CD69, PRSS16, C12orf75, PLA2G12B, FABP7, WFDC2, CLC, EDN1, TMEM132A, APLN, BCHE, STC1, PHLDA3, TMEM200A, GPR143, JCHAIN, ENPP3, KCNN3, PLCB4, PLP1, ZNF883, FAM241A, GJB1, SUCNR1, GRB14, SYNDIG1, TMC4, CTSW, SAA1, DAPL1, NKAIN2, PLA2G5, EYA1, SEMA5A, TNS4, LDHB, GSDME, IRX3, RNF130, KBTBD11, RFLNB, PROM1, SSTR1, MPDZ, HAPLN2, TMPRSS4, CEACAM5, FGF19, IL17RB, SLC39A5, LGI4, KLK5, RBP4, LGI3, EMILIN1, LBP, FAM174B, ARMH1, SACK1A, PRODH, ATP1B2, CX3CR1, AK5, SHC3, WDR17, TJP3, PIPOX, MNS1, GSC, TMEM218, PLAGL1, CDX1, ESM1, IL3RA, CHLSN, PLA2G1B, CST4, TRPV2, GALNT14, MMP1, CLDN3, PI3, SLC25A16, PTER, CLCA2, PRELP, AQP9, NID2, CAPN13, AADAC, APOH, CHST4, EFNA5, NIPAL1, MACROD2, F2RL1, XYLT1, STEAP4, CXCL9, ST6GALNAC1, PKIA, COL1A2, SERPINA11, MAL2, POU3F3, SERPINI1, CEACAM7, C16orf89, HLA-DPA1, NTM, CPLX2, TDRP, CALML5, MAGEA1, BTG3, BHLHE22, LRRN2, IL20RB, ALDH1A2, LTBP2, WT1, SHROOM3, GRIA2, VAMP5, IRS2, DYNLT3, SOSTDC1, FABP6, HMGCS2, KLHL4, ZNF600, HCST, OCIAD2, RNF112, ABCC5, ALKAL2, THRSP, ADGRB1, PLEKHG4, CCN1, BCAS4, TWIST1, NTRK2, F10, KIF5A, TENM3, P2RY12, ADSS1, CLEC11A, CDH17, IL7R, ELL2, SIM2, PRR15, ID1, ITGB8, WNT6, STAT4, BMPER, PRRX2, CALB2, C9orf40, ARHGAP22, TPST2, SCNN1A, TMEM270, IFI16, TNFRSF11B, BEX3, ACTA2, JARID2, PCSK9, SMOC2, PIK3CG, ARSL, ADGRG6, ATP6V0A4, TMPRSS13, DOCK10, IL24, E2F5, ADGRG7, LRRC17, GLYATL2, HOXB13, SORBS2, FGB, GYPC, IGDCC4, MUC6, SLC16A3, KIF4A, KRT19, ZNF682, MSLN, ID4, GLB1L2, THNSL2, REC8, EGLN3, NWD1, TSC22D3, EFHC2, PTGES, DIPK1C, ITGA2, EPS8L1, MT1F, NANOS1, INSL3, CD14, GNG12, TIAM1, SPARCL1, TSPAN12, DNAJC12, BTNL9, SLC27A5, BNC1, CTSZ, TSPAN13, NUDT10, KL, ADGRA1, PHACTR3, TEAD4, GNA14, CRYBG3, OSCAR, PPP2R2C, OLFM1, SLC3A1, GPD1, ANKRD35, DLGAP1, ALDOB, NCKAP5, HRCT1, LMO1, BEX4, CTNND2, TIMP1, ANXA10, HTATIP2, EXOC3L2, TIMP2, FAR2, CFAP141, CLIC6, TMEM100, PDLIM4, DEF6, PPP1R3C, ALDH5A1, TTLL7, S1PR1, GLRB, MAF, STK32A, OASL, KHDRBS3, BRINP1, S100A16, ST6GALNAC5, SPOCK1, MGST1, SPRY2, CRABP1, CALML3, CDK5R2, GPR37, CACNA1A, SLC35G2, ADCY5, CDH1, NKX2-3, LAMA3, BSPRY, SLC25A48, SLC7A11, RTL8C, E2F7, NRXN2, FAM81A, SLC7A4, DNAJA4, MUC1, LGR6, TCEA3, C16orf54, ELK3, MPZ, HBB, MNX1, FGD6, PLA2G2A, TFPI2, FGFBP1, BCAT1, ECI1, SLC38A4, PLPP3, PIGR, CHST10, CD3D, FAIM2, NTNG2, NDFIP2, MASP1, KCNJ15, ETV5, COL7A1, PAPSS2, ETS2, TRIM29, PLCH1, ANTXR2, EDA, KCNK15, KCNB1, SLC7A5, BEX2, RASL11A, SNAP91, GRIA1, HES5, ST6GALNAC2, SULF1, CD70, CDKN2A, TM4SF18, FMN2, SOCS1, KLF5, APOL1, DNASE2B, SCGB2A2, H1-3, SPINK1, IGFBP3, PRSS12, APLP1, CNTN3, MAG, MTCL1, SHISAL1, ACTL10, BIN2, ROR2, AQP11, PDLIM3, CLGN, KCNMB4, AIM2, CST2, GAP43, ARHGAP32, FILIP1L, MT3, CADM2, TRIB2, GPSM1, SERPINB4, FAM177B, PRSS3, EDN2, SERPINA6, VCAM1, LXN, SLC38A5, ADRA2A, SPAG4, SLC38A3, ADGRL3, KCNJ16, ST3GAL6, GZMB, KCNG1, PRKCZ, C2CD4B, COL6A3, EOMES, SEMA3F, MICU3, COL28A1, XG, RGCC, CIART, GP2, ALDH3B2, MAL, IGF2, ADCY8, PPP1R9A, SCD, CCR2, TMEM216, TIMP3, CYP1B1, HMOX1, THY1, ODAM, ULBP2, LGR5, NAV3, IPCEF1, EBI3, CEACAM1, FUCA2, HSPA4L, BMP7, EPHA4, CTSC, SALL4, CENPV, PMAIP1, OMD, WNK4, PCCA, B4GALNT4, EFHD2, GPRC5A, GSTA2, CCNA1, MLLT11, KANK4, ATF5, FAT1, CADM3, PCDHB2, SFRP2, CPA6, CTPS2, SLC25A18, TLCD3B, INHA, SCD5, ERICH5, IGF2BP3, DTX4, TCEAL2, GSAP, TDRD7, OSR2, SCG2, CARTPT, VIM, RPP25, RFTN1, FBP1, CCN4, BEX1, IGSF21, TDO2, GNA15, COL14A1, PDLIM1, SNCG, SLC43A1, ACP3, TTYH1, SYNGR1, DYDC2, BBOX1, SYT1, CEBPD, ABCB1, FBN3, NCCRP1, DLK1, FOLR1, FOS, TM6SF1, SIGLEC7, EVA1C, FOXA3, GJB4, IL17D, CCR7, IER5L, GPX3, MFAP2, FAM89A, ZNF331, SMARCD3, PRKCB, HES4, SCGB1A1, SLAIN1, BRINP3, RAB32, CD96, LIN7A, GNGT1, PBDC1, CYBA, TRIM9, H2BC12, MLKL, ZNF300, CCND1, VGLL3, SESN3, CD1C, SMAD1, DNALI1, OLFML3, POGLUT3, SLC47A1, THBS2, KLHDC7A, MIA, FLOT2, FLRT3, FADS1, ZNF683, PPP3CA, RHBDL2, USH1C, PRR15L, H1-2, RAB25, PROCR, ANO4, TCEAL3, ACE2, ADAMTS1, KRTDAP, KLK11, NUDT11, SDC1, SERPINB3, ITGB5, GBP6, CD52, TMPRSS5, USP43, ARL4C, SAMD9, CCL19, LCK, MX1, MT1G, HAPLN3, CILP, SGCE, ROS1, CXCL12, RHCG, PHKG1, BARX1, NCAM2, STOX2, BCL2A1, GREM2, ZNF544, FHOD3, MAMLD1, GHR, REG3A, AKAP3, PARP8, SPAG6, TMCC2, NIBAN1, TNNT1, LGALS3, MB, SLC22A3, CCL13, PTK7, PCK1, ZNF135, CDC42EP3, FCRL5, DES, C19orf38, NRCAM, ADGRB2, PRTFDC1, SORBS1, SFTPA2, CHST9, SEMA3A, NYAP1, TNFRSF10A, BMPR1B, SH3BGR, DUSP6, COL11A2, KRT6A, OAS2, LGMN, CABLES1, TMEM98, TTK, FCGR2B, MSR1, RCOR2, CNTN1, MEST, TSPYL5, APBA2, ILDR1, RNASE6, SOX5, PTGFRN, PYY, CLIC3, SPNS3, BAIAP2L1, SH3BGRL, LRP4, HSH2D, ALCAM, DACT2, TMEM158, CHI3L1, FRMD3, AQP1, CDHR1, GLIPR2, TRIM31, BCO1, PTGIS, MAP1A, CD83, RAET1G, GRPR, DPP4, ADAM12, HLA-G, ISM1, CTSB, MSC, MCTP1, TM4SF1, COLEC12, FAM162B, FAM163B, PRNP, IL11, COL3A1, TMOD2, OLFM4, DSG2, GRIA4, CD55, C1R, AZGP1, RHOV, SLC44A1, PLCXD1, RCL1, C6, AK4, CISH, ZNF853, CYB5A, CAVIN3, FCMR, FERMT3, MFAP5, C2CD4A, CXCR3, STOM, CXCL2, EFEMP1, ALPG, CEACAM6, NKX3-1, PABPC4L, LAMA4, QPCT, FZD8, HAPLN1, DZIP1, TMPRSS2, GPRC5C, HEPACAM, ENPP5, BEX5, FNDC1, OLIG2, PPP1R14D, MUCL1, CTH, HTRA3, ABCA12, TBX21, ZNF404, MXRA7, SP5, F3, EGR1, FOCAD, CYP17A1, CABYR, PIR, RORC, AGR2, ASTN2, HLF, PALLD, CYP3A5, GPBAR1, NOL4, PLAT, PSAT1, MSX1, PLEKHG4B, DHX32, PRSS8, EDIL3, FAM13B, ABRACL, PVALB, ABCC2, GPNMB, FDCSP, WLS, HOPX, DDIT4, PLOD2, KDM5D, APOA1, TUBB2A, FMO3, RIPK4, GLMP, CCL21, SFN, SACK1F, DUSP5, PIMREG, BCL7A, AKR1C2, HSP90AA1, STX8, GGT6, LRRC3B, PDIA5, CA2, AKR1C1, MT1E, FOXF2, VAMP8, CMBL, MAGEA4, GATA6, CLU, SLC16A6, PXDN, ID3, PCED1B, PPM1N, RAB41, FAM111B, SPATC1L, AK3, CD68, P3H2, LILRB4, PITX2, SFRP1, BRF2, RTN1, KLK8, CAAP1, FZD1, GBP2, DUSP2, TNF, PLBD1, ENPP2, FES, LAPTM5, EPS8, PASK, CHST15, PAMR1, SFTPA1, LY96, DNAJC15, CXCL1, PDE6G, SELENOP, ZNF83, CDHR2, SFTPD, RTP4, S100A4, RGMA, SPTLC3, FST, TTC39A, FRZB, SNCA, KLK4, ADGRF5, NRN1, SULT2B1, SLCO4A1, MBP, CLSTN2, IGF2BP1, EFR3B, DPYSL4, SUSD3, CHGA, CTTNBP2, TMEM151A, SYTL2, CRABP2, PTPN13, DMRTA2, KIF5C, ITGBL1, S100A11, NTRK3, RGS7, PCDHB15, PTPRK, KPNA7, SLAMF7, B4GALNT3, CACNA1B, FAM171B, FGR, ST6GAL1, TRPA1, SLC26A3, TJP2, VSTM2B, EMB, LMO3, CD2, SDC2, PPP1R3D, FOXA2, UPK1B, WNT4, WSCD1, SOX21, RPL22L1, THBS1, C5orf46, RNF175, EBP, LY6E, STMN4, TENM4, KLF2, CLDN1, PLAAT4, TACC1, SMOC1, SYNE4, PYCARD, IFIT1, MANEAL, OPCML, GALNT5, EPB41L3, PACRG, NOSIP, ZNF560, RORA, ACSS1, GABRE, RAB19, SLAMF9, MAST1, ALDH1A1, FHIT, LHFPL4, CD200, RFX5, CKAP4, CCDC74A, MFAP4, ADRA2C, SYT8, CT83, PRR5L, NUPR1, CACNG6, HDAC1, MAMDC2, ASPNAT, GPR39, LY6H, TSPAN2, NECAB2, KCNJ10, KRT5, SLC14A1, FGF18, LTB, LTBP1, SCGN, MARCKSL1, ACP5, SYNM, SCEL, TFAP2C, PTAFR, NEFH, EEF1A2, ELF5, VGF, GPR173, DKK1, GBP5, ANGPTL4, PIP4P2, KRT14, GZMA, SERPINF1, ARL14, MCAM, CNIH3, CYP39A1, GDA, CTHRC1, SNCAIP, UGT2A3, C4BPA, FAM131B, PNOC, SERPINA5, ZFP82, SAMD11, RIPPLY3, RHOBTB3, GJB2, MKRN3, SLC28A3, TGM2, TFF2, PADI2, TCF21, HTRA1, CMTM3, BAALC, GAS2, CD247, SERPINA3, CMTM7, C19orf33, MYEOV, RHOD, PROS1, SHD, TUBB4A, MOK, PROM2, ATCAY, AKAP6, FAM107A, PRLR, PRDX2, HOMER1, HEY1, HOXA9, DLL3, HSPB8, SCN4B, ARHGAP18, STRA6, PCDH19, WIF1, CPNE1, DUSP4, COL15A1, ATOH8, DOK7, PI15, ZNF671, LPL, HOXD13, IVNS1ABP, RAB39B, KRTCAP3, SYTL3, AAMDC, CASQ1, MCHR1, COX7A1, KIF20A, RAB31, POMC, STMN2, GTSF1, ZG16B, MYT1, FXYD5, TPX2, STK26, TCF12, TLX1, ADM, COL27A1, MEGF11, GDPD2, ISG20, ADCYAP1R1, ZNF423, S100A9, HCAR1, MDK, RHCE, NKAIN1, MSI1, ENHO, AGTR1, CPPED1, S100A8, DUOX2, TUBA4A, SPARC, SAMD13, PTPRM, GNG4, MMP11, HRH1, GDPD5, GDF11, FGG, DNMT3B, DCN, EFS, EVI2A, ANOS1, TNIK, LDLR, LILRA5, RAB26, IFI27, ZBTB16, CDKN2C, NETO2, RASGEF1A, MYH7, NUPR2, KCNJ12, ITIH2, CKS2, POPDC3, A2ML1, RNF157, BIN1, CDA, SLC30A2, CITED1, BASP1, HPCA, NR2F2, FGF12, KLK6, SOX8, PSD2, MS4A15, MYOZ1, CDHR5, C6orf141, AOC1, VSTM2L, TMEM35A, TOX, EPHB1, PRSS1, RGS10, TAGLN2, UBE2E3, SALL1, RASSF6, PTPRD, CD302, FAM167A, SPON2, SPMIP5, C1S, ADGRG2, CSAG1, ROPN1L, GRIA3, ALB, EMP2, NEURL1B, TFPI, LAD1, CLPSL1, FXYD3, BMP2, TGFA, SERTAD4, GRIK5, PSMB9, RBP5, PIEZO1, IDO1, SLC7A2, ZFPM2, CA12, ATP1A2, KLF15, APOC1, ATP8B1, FAM43A, SLC16A2, FABP3, ATP13A4, FERMT1, JAKMIP2, C12orf56, TMEM171, LYPD1, ADAM23, KLF6, ADH1B, LCAT, PLXNA2, APOE, ACTG2, DIRAS3, DHRS2, SYCP2, PNPLA3, LRRN4CL, HSD17B2, ME1, LHFPL3, KRT20, KCNMB1, TMSB15A, SCGB3A1, MGP, SLC7A3, FGGY, BPIFA1, BIRC3, F2RL3, TFF3, SLC9A9, PMEPA1, ERVMER34-1, DHRS13, CD38, THBS4, PDGFRA, DPEP1, UCHL1, STXBP6, SORT1, GPR160, ACER2, TNFAIP8, PCSK5, ZNF626, IRX1, DUSP9, ALOX5AP, LIFR, MCTP2, FRMD5, PLAC1, GPM6A, GSTP1, FBXO2, MAPK8IP1, CYRIA, SIX3, CKMT2, CXCL13, RERGL, YBX3, SULF2, ITGB7, PTPRN, CXCL11, RGS16, LUM, SLC27A6, RALGPS2, INA, MOCOS, MLLT3, SERP2, NAP1L2, NSUN7, UBE2C, TMEM200B, CST5, NALF1, TMPRSS3, SNAI2, CDO1, TK1, REG1A, SMIM24, HOMER3, TRPM8, COL4A6, TUBB2B, FAAH2, XDH, IL1A, GATA4, LGALS8, CP, AQP7, TXNRD1, GOLM1, FAM20A, TSPAN8, TFF1, HABP2, BCL11B, ZNF93, TMEM45B, FAM133A, CAPN9, VNN1, DPP6, FEZF1, CSTA, FOXD2, PCYOX1L, FGL1, TMEM156, H2BC11, LPXN, FAM110B, DNM1, CHADL, CACNG7, CCRL2, CMTM5, CAB39L, PCP4, MYCN, HLA-DRB5, HOXB3, CHIT1, TNNI1, UST, CSRP2, LARGE1, ZNF467, PENK, SPRR2A, HPR, ADGRF1, SPRR3, CPNE8, MATK, PLN, ZNF738, FMO4, STEAP1, IRX5, RAB34, ETNPPL, GAL3ST1, MMP10, PPL, IER3, GABBR2, RNF128, MSN, KCNT2, KBTBD12, EDARADD, PTGER2, BANK1, STRIP2, GRB7, KLK7, ERAP2, METRNL, CFAP45, TUSC3, ITGA1, APOBEC3A, HSD17B3, LRP1B, ABCG1, KCND2, COL9A2, PGC, VEPH1, TBC1D8, DSC2, AP1M2, PLPP2, KIF21A, DNER, ACKR4, HLA-B, PMP22, NLGN4X, MERTK, EVA1A, MT1M, SLC8A2, CHST6, MTHFD2, DYNLRB2, INSYN1, BCAN, GLIPR1, CPE, PCDHB5, A2M, MUC4, HPN, CYP4B1, COL10A1, RELN, NME4, PGAP4, GAD1, SH3BP5, TUBB6, ADM5, MREG, KRT6B, NRXN3, MTSS1, ANK3, CYP2B6, IRX2, CCK, CLDN4, RAB38, CALY, SRPK3, SLITRK6, RBP7, COL12A1, PCSK1N, HSD11B1, HEBP2, FAM181A, UGT8, MT1A, RRAGD, CXCR4, RAB11FIP1, ARHGEF5, SDC4, NT5M, RBMS1, CAPG, MCOLN2, SDR16C5, SEMA3B, DPT, ANO9, ADORA2B, CYP24A1, CHN1, RAB20, LRRC10B, TMPRSS11E, PDE8B, CRISP3, SULT1B1, C1QBP, ARHGAP36, SALL3, HOXD10, MANSC1, PHYHIPL, ABR, NAALADL2, PEA15, SNX7, BPIFB2, TENM2, PAG1, RGS2, HPD, FBXL16, PNMA3, LRRTM2, DUSP23, LDLRAP1, PPP4R4, CXCL5, COL11A1, NRGN, KIFAP3, NNAT, COL5A3, STC2, DEPTOR, CLIP4, IL1B, STAC2, EMILIN2, GAA, GRIK2, DENND2D, GMPR, SORCS3, TRPM4, TAGLN3, COL9A3, EPB41L2, DSP, CORO2B, GDF15, KRT23, TMEM190, TNC, SRGN, MGMT, SPDYC, DDIT4L, CA8, NES, PIP, RPS4Y1, ARHGEF26, SHISA2, CFAP300, PHYHD1, PIGT, STAR, NOP56, TAC1, TRIP13, HDGFL3, PAQR6, SNX10, TREM1, ELF3, LIPH, NDRG4, SRPX, CCL2, TF, C1orf116, TTR, GALM, INPP4B, PLPP7, MUC5B, IFI6, SLCO4C1, MAP1B, IL2RB, GAL3ST3, NAPSA, HLA-DRA, KRT6C, KCNN4, SCUBE2, TSPAN33, KIF12, S100A12, RAC3, PRSS21, CRB2, IFNG, GPR19, ATP11C, RAPGEF4, CA10, LPAR3, ITPKA, FAM181B, GATM, NPW, EFCAB12, TENT5B, ENAH, ARG2, SYBU, IDH2, CFH, SAMD8, LGALS2, COL17A1, SCG5, MAP2, CCDC184, C1QL1, KNTC1, PIM1, ACKR1, TMT1B, TBC1D12, ELAVL4, SCGB1D2, PYROXD2, TNFAIP6, RRAD, SEZ6L, H2BC5, POU5F1, MGST3, MOB3B, SLC1A3, MAP6D1, SPRY4, BHMT2, ZBTB38, AKR1B10, GSDMB, ACTL8, P4HA2, ASPHD2, LOXL4, CLEC2L, NCAN, ARMCX2, PHGDH, CDH18, ADAMTS2, FUCA1, PLAC8, STMN3, CSF3, FNIP2, PHLDA2, SLPI, CRYAB, CST7, AOX1, HLA-DQA1, SPINT1, ANXA3, SQOR, LMX1B, EPCAM, IGFBP4, NLRP2, PLA2G3, MARCO, LPAR6, WNT11, FKBP1B, OXTR, RASSF10, S100A7, PCDH9, TES, CREG1, KCNMA1, MBOAT2, PTGER4, CIMIP1, PHGR1, GCA, STAT6, PGR, ACOT4, PTN, C1RL, PROSER2, CFTR, COCH, SOCS2, EREG, MYL9, ADCY1, GFAP, KIFC3, AGT, TFRC, SLFN11, TM4SF4, CSF2RB, FKBP10, STEAP1B, NDNF, HLA-DQB1, SLC26A9, OPN3, CLDN2, SOX1, GPC3, ANTXR1, SAMD5, CTSF, SFTA2, CCNO, DSG3, CFI, LYZ, CTSE, IGFL2, CCND2, HSBP1L1, POF1B, FASN, TGFBR3, CST1, FLT3, ANKEF1, ERP27, DIRAS1, CHI3L2, NPR3, CAMP, PITX1, PLPPR2, ZIC5, SELENBP1, MGLL, UBE2E2, H4C8, DNM3, SERPINB6, ZSCAN31, BATF3, TRO, CACNA2D3, GNAI1, NNMT, VCAN, AOC3, S100A6, BAMBI, S100B, SLC6A15, TRPS1, NME5, RARRES2, SULT1E1, AQP3, KANK1, CCN5, ST8SIA6, PARP6, PTHLH, ATP8A2, AMPH, ADCY4, KRT13, ATAD3B, PTGS2, NEXMIF, TMEM184A, SLC17A4, GADD45G, SYT4, NTS, GPX2, AKR1C3, SYNGR3, LGALS4, ORM2, ANKRD30A, YPEL4, SLC34A2, ZP3, FAM3D, COMP, ENKUR, APBB2, HSPG2, MTARC1, ASH2L, ARHGEF19, ELAVL2, DHRS3, POSTN, HYAL1, MTARC2, LCP1, GALNT13, CYP11A1, FILIP1, SRMS, ZNF253, GABRG2, CAMKV, COL1A1, MMP9, KISS1, DMBT1, RTN4RL1, ICAM3, PLEKHO1, CXADR, SPRR1A, S100P, GABRA3, CXCR6, SCRG1, ASPHD1, GULP1, CYP26A1, PTPRZ1, FOLR2, ACSL5, RNF182, ANKRD1, RAB27A, APOBEC3B, ARHGAP24, GKAP1, CCL11, LTF, DCBLD2, NME3, FAM13C, POU2AF1, GPM6B, NAV1, COL4A1, HS6ST2, CCDC181, ACSM5, PLLP, TRIP6, CXCL6, CACNA1H, CA9, SLC30A1, BMP4, RAB17, EVI2B, CMTM8, ZNF518B, TNFSF10, GFRA1, SMPD3, CRISPLD1, TMEM121B, SHISA9, ERRFI1, UGT2B7, ZNF750, RAMP1, ANPEP, KRT86, GATA3, TNFSF11, NMB, AGR3, HDDC3, NMU, CPB1, DEFB1, PJA1, TFAP2B, SLURP1, PWWP3B, ARTN, TRIB3, PLEKHS1, SLC16A4, RAB15, COXFA4L3, ABTB3, ASS1, RRAS, SBSPON, TAC3, SCRN1, COLGALT2, ALDH3A1, GBP1, TMEFF2, ITM2A, TMEM163, EPHB6, ST6GAL2, BCAR3, SPEF1, CD74, NANOS3, FCN1, CALHM6, TPD52, ASTN1, CACNG4, SLC1A5, ELOVL2, ANGPT2, PLEKHG1, FGFR3, APOA2, CHRDL2, FGF1, REN, G0S2, GSTO1, CNN3, DOK5, HMGA1, CD44, RAPGEF5, HMCN1, HOXB2, INPP1, PLIN2, CSRNP3, SLFN12, VTCN1, PLAU, SCARA5, ROBO2, DRC8, MRAP2, SFRP4, CAV1, LGALS1, TMEM132B, MEIS2, PNMA2, PLAAT2, BACE2, SERPINB7, STK33, SPTSSB, DNAAF3, PODXL, UCN2, GRIK3, SLC7A7, TBX3, GADD45B, GPT2, LEFTY2, SLC27A2, CLDN18, PSTPIP2, GPR87, PRXL2A, CPA3, GOLGA7B, SLC16A9, SERPINB1, PLS1, TUB, CCDC3, SLN, CDH10, IGFBP6, MME, RARRES1, COL26A1, PTPRR, DRC11, MAFB, CMKLR2, ZNF469, SPHK1, MMP7, KRT15, WDR72, CST6, DNAJC6, GRB10, SLITRK2, GPX1, SOWAHA, HSD17B8, RASGRP1, PAQR8, DHRS9, RAB3B, RFLNA, PDIA3, CD40, SLC8A1, PRAME, MMP13, UNC5A, SP8, C9orf152, NGF, GSN, CDC42EP2, CBLC, DOCK11, HSPA1A, DKK2, ZC2HC1A, GMDS, EMX2, CR2, LRRN1, CORO2A, RNASE2, FAM131C, RAET1L, NXNL2, RNPEP, MYOF, MPEG1, MUC17, ITGAL, NAPRT, MAOA, PLPP4, FAM149A, CDK5R1, AGMO, PRICKLE3, RAB3C, CXCL8, TPSAB1, SELP, HBEGF, CDH26, NKAIN4, HGD, DUSP10, GALNT3, MYBPC1, MITF, FBXO32, TNNI3, MFSD2A, CFL2, TIGAR, IFITM3, LILRB2, DTNA, GOLGA8A, SHOX2, MPP1, PKP3, PRR16, ZNF415, CELSR1, APOL3, SPRR1B, CYSTM1, MSH2, PCDH17, SPDEF, NPY, TPBG, NKX2-8, SERPINA1, NDP, THBD, LAPTM4B, LRRC55, LIMCH1, IGLL5, TCEAL5, CLDN6, GALNT6, SCGB3A2, TACSTD2, KRT4, TDRD9, KLHL13, MLPH, MUC21, GALNT17, FBLN2, BEGAIN, RORB, CADPS, CFAP90, CHAD, PKP1, PGM5, MN1, BHLHA15, FABP4, MAP7D2, PTH1R, THSD7A, FOXC1, IL2RA, CREB3L3, NPTX2, PSD3, HPGD, KYNU, GLDC, CNN1, PTGR1, AEBP1, GEM, SQLE, COL2A1, MYEF2, SPOCK2, MYLK, NICOL1, KCNIP3, VXN, IFI44L, PEG10, FPR1, FAM169A, TMOD1, POPDC2, ALPP, LRP2, SLC45A3, MAGEH1, F13A1, SYCE3, KCNK2, PCOLCE2, PLEKHB1, VAV3, HSPA2, BTBD17, CCN2, ANXA4, GABBR1, SLC35F1, SBSN, GAS1, PPBP, ANXA1, ENDOD1, HSPH1, IFITM2, CAPN6, ADGRL4, COBLL1, OLIG1, VSIG2, SLC35F2, KCTD14, LOXL1, ID2, ZFP69B, GMFG, BST2, SLC6A1, RDH10, SLC16A11, EDNRB, NIM1K, TIMP4, FAP, GAL, SIX2, NEURL1, WASF3, ACY3, SPINK4, NQO2, TMTC1, GALNT9, SFTPB, KIAA1549L, PRR18, LCN2, AQP4, CHST11, GPC4, JUN, SYT9, LIX1, MAPT, DCLK2, CCNI2, SELENOM, UCP2, CYP27C1, ANXA13, MACIR, GNG3, FAM20C, EGFR, CHCHD10, MACC1, C4BPB, PREX1, VLDLR, MYBL2, NDN, GLT8D2, KCNQ3, SLC1A2, BLNK, BMP6, INHBB, SV2B, TCEAL1, TSPAN7, NPC1L1, DERL3, TRPC6, CRLF1, SIPA1L2, ASNS, CPXM2, SERPINB5, CPVL, SACK1E, ZNF502, SMOX, METTL22, GASK1A, NPTX1, SLC60A1, FN1, CTNNAL1, GALNT7, BRINP2, CXCL3, CYTL1, TMEM108, MICAL1, CLEC2B, CCNE2, POU2AF2, PLA2G4A, CD1D, FXYD7, PTPRN2, VRK2, CDH4, CXXC5, IRX4, SERPINE2, NECTIN3, KIF26A, CEL, TMEM45A, AARD, SIRPG, DMRT3, PKIB, MUC15, REG4, CARD11, S100A10, CD99, CCT6B, CD8B, IL1R2, RADX, FMOD, WDR38, FUT6, IGFBPL1, NQO1, B3GALT2, GPHN, TENT5A, C1QTNF3, ETV4, ECHDC3, ARID5B, NELL2, MT1H, PJVK, SUSD2, CILP2, MS4A2, ALDH2, TOP1MT, NKD2, PTGDS, PLCG2, C7, LHFPL6, NCAM1, SPINT2, CEP15, LRRTM3, SLC16A14, PSMD5, FOXE1, TCN1, CTSS, LOX, ARHGDIB, GOLT1A, GRP, NXPH1, PPP1R14C, UGT2B15, LY6G6C, SOX9, PXMP4, SCGB2A1, EMP1, LRG1, GGH, SUSD1, NR0B1, COL23A1, PLA2G10, EBF1, MAB21L4, IGFBP5, PIEZO2, GSTA1, SPRR2D, FZD3, ZCCHC12, MNDA, FOXF1, ZNF676, GRID1, SCN2A, MSX2, DNAJA1, ALDH3B1, SLC18B1, SPP1, PDE6B, LMO2, QDPR, RND2, FERMT2, KRT7, F12

Column: pcbi.1007607.s008.xlsx-methotrexate-Unnamed_0
Caption: to predict response of these drugs in each of the 13 tissue types (Supplementary **S7 Table**)  The list of genes identified by TG-LASSO for each drug, ranked based on the number of tissues in which they were identified.(XLSX)  Click here for additional data file
Genes (760): BMPER, FZD10, TLX1, FRMD5, PARP8, DUSP10, CA4, VANGL2, FAM81A, GTSF1, CEBPD, HOMER2, NNAT, NUDT11, TUBB2A, GREM1, TNFRSF4, TMEM151A, RAET1L, CEP135, C4BPB, POU2AF1, GALNT17, MUC5B, BAK1, CYS1, HTRA1, KRT8, GMPR, SLC7A5, TP53, DUOXA2, CNRIP1, GATA4, PLLP, LDHB, SCN3A, ALPP, LGR6, CEP15, CRYAB, COL15A1, PIP4P2, MUC17, CXCL17, TFF3, SLAIN1, CXCL9, AGR3, CRB3, PLA2G4A, PBK, ARL6, EPHB6, LYSMD2, IGF2, RHOBTB3, SPRY1, SCUBE2, LRRC4C, GPER1, REG3A, TMEM100, SLC35F1, XYLT1, CCL7, CKS2, DDX25, CFH, EDN2, TRAPPC6A, NIBAN1, CLTB, SIMC1, SPRY2, C1orf53, ATP10A, ALB, CPM, CPA3, CKB, GZMA, EXOC3L2, BATF3, MAL, DTD1, CYRIA, ESM1, CHKA, TRABD2A, COL4A3, B3GALT2, LMO2, KRT19, SMIM24, IL2RB, NPR3, IL1A, GFAP, APBA2, CAPN6, AKR1C2, TSPAN7, UPK1A, TMEFF2, GSPT2, TMEM200A, AOX1, TUBB6, KISS1, ID2, HSPA6, CALML5, LBP, TRPA1, GRIA1, MSLN, C2CD4B, RIPPLY3, TEAD4, HOXB2, SDC4, UGT2A3, COLGALT2, LRRC34, ADH1B, CA8, TCF21, PROCR, FOS, PLAC8, TM4SF4, NTM, SULF1, ATP11C, MDH1B, COL1A2, TMTC1, ENPP3, SIGLEC12, PROM1, MME, LRFN4, SCGN, NPDC1, IGFBP5, IL22RA1, FGB, SFRP1, CDHR5, SLC1A2, JPH3, DNER, FKBP1B, VAV3, ANXA10, F3, APOF, CHST9, TIMP3, TSPAN12, PARP3, PPP1R3C, HLTF, TAC3, DCDC2, AQP3, SMAD1, CADPS, PIMREG, PLAAT4, FXYD7, PRKAR2B, KBTBD11, TNS4, POPDC3, NDN, LAPTM5, FAM181A, CCL21, SERPINA3, SEPTIN3, COL4A1, FRMD3, MTARC2, NTS, ADRA2C, GPT2, ARG2, E2F7, FAIM2, GFRA2, OCIAD2, WSCD1, ACTG2, CXCL12, GBE1, MAPK12, DYNLT3, HROB, PAQR8, FGR, TMOD1, IRX4, EGR1, COL9A3, TMEM47, CAMP, CLPSL1, RAB31, FBP1, GPR39, NETO2, GPHN, PLPP7, IL27RA, DMRT3, SPOCK2, CMTM3, PTPRD, FAM163B, SYNM, MMP13, EVA1A, NPC1L1, SOCS1, SMOC2, ELOVL2, IGF2BP1, VXN, AIM2, CLDN18, TRIM31, SIX1, G0S2, SPP1, SLC15A1, SOCS2, NMNAT3, LCP2, RELN, CSTA, DCLK2, SFTPD, GADD45B, HSPA2, ATP8B1, MYT1, CHST2, COL4A5, CCL13, CCN2, TRIM9, RAB26, IGF2BP2, ADAM23, CAV2, NFIL3, THOC5, TRIB3, IRX2, CEACAM1, TTYH1, MOK, CDH1, CST4, TMEM216, CYP24A1, HSPB8, NTNG2, WASF3, NFASC, F2RL2, OLIG2, LTBP2, PSMB9, RDH16, NAA15, LTB, TMEM176A, CFL2, NUP62CL, PLAC9, USP2, EGLN3, SACK1A, GPNMB, ST6GALNAC5, VAMP5, FGFR3, LTF, DHRS2, GABRA3, TNNI3, CMBL, CDKN2A, HBEGF, MACIR, EPHX4, CCND2, TYMP, SLC16A3, TFAP2C, DPP4, PPP2R2C, PAQR6, RERGL, EPB41L3, CYP2B6, GATA2, CLEC2B, VLDLR, PJVK, CLDN6, RBP4, HLA-DRA, FUT9, S100A9, PSAT1, CLCA2, PLEKHB1, WFDC2, PXDN, AKAP12, BMP7, LIF, BHMT2, PTGER4, HPDL, IL13RA2, CYSTM1, CYP26A1, TCEAL3, TMEM35A, PHACTR3, VSTM2B, VCAM1, IMPA2, OLFM4, CIMAP1B, GSTM3, ANK3, RMI2, EFEMP1, DUSP6, HORMAD1, DDIT4, ANPEP, PTRHD1, BRINP2, CXCL13, MGP, CDX1, ROBO1, HOXA13, CDH10, TMEM52, AP1M2, GLDC, PHGDH, SLCO4C1, TESMIN, ESRRG, CFAP144, VCAN, ABTB3, GPM6A, KLK7, F13A1, LGALS3, CORO2A, GNG12, ACAP1, CACNG6, CTNND2, TFPI2, TGFBI, DUSP23, PADI3, CHST8, TPST2, DPEP1, LMO1, RAB34, OPCML, HDDC3, KCTD1, PNOC, STEAP4, ABCG1, TFPI, FURIN, CT83, CACNG4, RHOD, SEMA6D, ADGRL2, CCNK, ASS1, SERPINA1, POMC, TLE1, CTNNAL1, GAL, AMER2, ST3GAL6, S100A16, SNCA, CHMP4C, CYBA, TLR7, ALDH1A1, TCIM, ABCA8, B3GNT5, SLC30A2, PTPRC, UPK2, KRT6B, PMP2, SSTR1, MACC1, TRPV6, NAV1, AKR7A3, HPGD, CRTAC1, TACSTD2, ADGRG7, NRCAM, HSPA1A, NBEA, TCF4, LPL, GALNT15, B4GALNT1, VWA7, TBC1D8, ZNF610, LAMP3, SCGB2A2, NAP1L3, NCCRP1, C4orf33, MAT1A, ANXA5, SCN2A, SLC27A5, MYBPC1, DOCK3, ATP1A2, OPHN1, TMT1A, PCDHB2, DOCK10, DLGAP3, AADAC, RIPK2, TMEM132E, FABP4, PGC, UPP1, SYNDIG1, OSR2, ABHD15, CD36, PCDH9, CDX2, DRC9, ZNF69, MYCN, ANXA4, ALDH1A3, NACAD, SYT12, PRLR, SYT6, KCNJ15, C5orf46, NAPRT, ST6GAL2, FERMT2, IGDCC4, SHISA2, ECRG4, CCL19, ISG15, IGLL5, DLL3, MAMDC2, P2RY1, NLGN4X, P4HA2, ZBTB42, GJB1, MUC6, PLPP4, ATF5, SLC6A17, TOR4A, TSC22D1, MBP, SPTSSB, STEAP1B, ST3GAL5, PCLO, STOM, SPRR1B, SULF2, APOBEC3B, PRR18, FGFBP1, NRIP1, AMOT, TRIP13, PLA2G1B, ARHGEF28, CD52, LANCL2, IL7R, KRT23, GDF15, MXRA5, CHST11, ITGB1, ASPRV1, NTRK3, OR51E1, PADI2, ASTN1, RHOU, MSX1, LRRC17, SLC16A14, RERG, ACTL8, CYP4B1, SRGN, COL4A2, CAAP1, TRIP6, CADM3, GULP1, TMEM98, CXCL5, SPRR3, SLFN11, TMEM178A, MAP6D1, MAP2K6, TJP2, TESC, AKR1B10, PLEKHM1, MYO1E, BPIFB1, MTURN, OPTN, ASPNAT, PCSK1N, SFTPA1, FOXN3, GAPT, RPL27A, GABBR2, CNTNAP2, FOXC1, GNB3, ASAP1, NRSN1, PKP2, LRRC15, TFF1, MMP9, LOXL1, PRSS1, CNKSR3, CCL2, PRAME, MFAP5, COL23A1, RGMA, TSPAN8, CST2, FPR1, THSD7A, SALL3, CD6, EFHD2, GNGT1, SLC12A7, GUCY1A2, CCN1, TM4SF1, SFTPA2, CRYBG3, CARTPT, SLC26A11, CEACAM5, SYCE1L, WFDC1, CINP, SLC38A1, XKR9, CDC42BPG, THBS4, BMPR1B, P3H2, IFI44L, TANC2, LRRC4, XKRX, LYPD1, PIM1, CDH4, SPON2, GLB1L2, PPM1N, ZCCHC18, FAM107B, FES, PXYLP1, TPSD1, RGS4, ADSS1, SLC27A2, COMP, APOA2, CAPSL, HOPX, CHI3L1, SEPTIN8, OTX1, MEIS2, PCOLCE2, CYP2R1, CLSTN2, TTR, NMU, LRRK2, GRHPR, GPR27, DNAH5, FADS1, ITGA2, ROPN1L, KCNJ16, TMEM145, BEX2, SH2D2A, MT1A, ALPG, ADAM22, SEMA3F, ELMOD2, PRSS22, PI3, TFF2, KCNN4, MMP10, SLC7A3, CALB2, CORO2B, P2RX7, PRNP, KHDRBS2, GC, MAGEA1, CDKN2C, BTG3, ARMH1, ADCY8, CNFN, DHX32, ICA1, GLI3, IL18R1, SPINK1, PNMA2, CADM4, LCP1, INHA, TAGLN3, NDNF, CROT, LEFTY2, SLITRK6, MS4A15, ASRGL1, PTER, FAM241B, PLAA, CILP, SFRP5, ZNF600, NRARP, CPNE8, PIPOX, FAM124A, BMP4, FASN, GREM2, TRIM29, WNT7A, FGF12, GMFG, CEACAM6, TXN, LGR5, CLIC4, VGF, ZNF239, HABP2, PTAFR, PABPC4L, GSTA1, RASGEF1A, ZNF57, NR1D1, SLC38A4, EDNRB, GCH1, CAPS, ANTXR2, SPRY4, TUSC1, NXNL2, EFS, HTR3A, PJA1, SLC14A1, LUM, RPS4Y1, LGALS1, PLS1, CA2, C1orf198, KRT14, SNX22, GFPT2, SLC1A1, BNIP5, SLC15A2, COXFA4L3, APOBEC3A, PPP1R14A, CDH26, CADM2, TLR2, KIRREL3, SLC52A1, CORO1A, ROGDI, APOD, PLVAP, BARX2, CNN3, NNMT, TMEM170B, CD2

Column: pcbi.1007607.s008.xlsx-temozolomide-Unnamed_0
Genes (521): UPK1B, ZNF613, PGAP4, FOXA2, SLC16A9, ICAM3, FCMR, PLAC1, CYP26A1, HOOK2, TUBB4A, CPA3, ITGB7, ITLN1, NXPH1, NKD2, F12, SLC27A5, MS4A2, MAFB, PRSS16, PARM1, FAIM2, NCAM1, ANO9, SFTPA1, DUSP23, AQP3, ARHGAP36, ANXA10, HSPA1A, GADD45B, TUBB6, PHLDA2, TMEM98, TMEM200B, EMILIN3, CXCL9, LCP1, RTN4RL1, GJB4, KISS1, RFLNA, CCDC3, SHC3, LTBP1, COL2A1, SOX1, IRS2, RAB27A, PITX1, PSCA, SOCS2, REG1A, SLFN11, CFAP276, UCHL1, NDP, CCND1, SLC7A3, GBP5, TFPI, FAM131B, FAM177B, TMPRSS11E, TMEM45A, CCL20, LIX1, SCN2A, CD52, FREM2, AOC1, HLA-DQB1, BPIFB1, TCN1, BAIAP2L1, KLK6, ITGB5, CXCL13, C1QL1, S100P, MEIS2, SHROOM3, TRPA1, F13A1, CAPG, KLK4, BAALC, COL27A1, LMO3, ZG16B, MMP11, IL11, CCRL2, NCAN, CMTM3, PODXL, SMARCD3, KRT4, TMEM190, PCCA, CD83, DKK1, KLK11, ZNF626, TMTC1, CHRDL2, SERPINB4, RAB3B, PLGRKT, PCSK1N, CADM2, HOXB13, HES5, FGGY, PCLO, ECHDC3, G0S2, RBP4, IGFBP4, SPOCD1, RALGPS2, MAGEH1, PPP2R2C, CABLES1, TXNRD1, RGMA, NRIP3, STX8, PDZK1IP1, C7, DNM1, ELAPOR1, MEOX1, CTSC, MYL9, PGC, GYPC, STXBP6, PXDN, NMU, ZNF253, FUT8, TFF2, ERICH5, CTSF, RHOD, DIRAS2, ALKAL2, APOA2, TMEM100, INSYN1, CGN, OAT, F2RL1, NTM, SLC4A4, PDE6G, POU5F1, CREG1, RNF175, CMKLR2, SAMD11, CAPN13, MERTK, KCNK6, C16orf89, PBDC1, CPPED1, NME5, IRX3, IER3, SNAP25, FMO4, CDH18, CXCL11, WLS, GRPR, SYNE4, CSTA, PLA2G12B, NRCAM, CPLX2, ATP11C, CYB5R2, ELOVL2, FABP7, PTGDS, PLD1, KRT19, KCNJ12, ATP8B1, PAK3, LAPTM4B, CLIC3, SDC2, IGFBP2, GPR171, ACP3, DHRS2, CLDN6, COL6A3, DIPK1C, NPTX2, MPDZ, TNFSF11, SERPINA1, PTGIS, CCN4, TSPYL5, NTS, FNIP2, MTCL1, MGMT, ASPHD2, F3, EYA1, SLC1A5, KCNS3, BLNK, SCUBE2, ENDOD1, IDO1, THNSL2, KL, DNAJA4, ZCCHC12, LRRC32, GDA, DAGLA, PCDHB5, ZNF502, TMOD1, PLAU, PASK, OCIAD2, GPR37, PSAT1, OPCML, MCTP2, SAA1, HSPA2, MMP1, C9orf152, CDO1, PYROXD2, HABP2, SPOCK2, CIART, ETNPPL, ROPN1L, CHMP4C, GPC4, MAB21L4, PIEZO2, FKBP1B, SDC4, PADI2, TMEM171, FNDC1, SLPI, SSTR1, NNAT, PSTPIP2, TNFAIP8, LMX1B, GNAI1, PROCR, HMGA1, JCHAIN, WNT4, SCEL, LGALS2, COL10A1, DCLK2, GLRB, SRGN, MGST1, A2ML1, INPP4B, OLFM4, GPNMB, SPRR1A, SST, RRAGD, QPRT, PACRG, H4C8, GATA3, C19orf33, CDKN2C, FAM163B, TBC1D8, ZNF789, KANK4, CSAG1, AGT, IFIT1, PIGR, FGF19, ENTPD3, GDF15, POPDC3, SLC7A11, MGP, MUC6, MAL, ADM, TGFBR3, HES6, AOC3, VNN1, MSC, CKB, SCGB3A1, SQLE, MT1E, SACK1F, FAM13B, AGR3, APLN, TNFRSF11B, MT1H, RETREG1, GAD1, MUCL1, SELP, BMP6, SBSN, ELAVL2, TFF1, LIN7A, THBS1, SH3GL3, TM4SF18, MUC15, PLBD1, TIMP1, GPR173, CXXC5, CLDN2, SNX22, THSD7A, IL2RB, ME1, SPOCK1, GTSF1, FLOT2, CAPSL, MAP1A, SIX1, CRYAB, AKR1C3, KCTD14, MMP3, TMPRSS4, STK26, ZNF600, PLS3, BCAT1, PTGFRN, KCNJ10, CLDN3, HSPG2, CSRP2, VLDLR, EMB, LDHB, UNC5A, ALDH1A1, WFDC2, TNFAIP6, P4HA2, GPR87, SERPINA6, C1QBP, SORBS1, HOXB2, LXN, CDC42EP3, GFAP, STC1, HTATIP2, LRRC17, S100A7, CRLF1, KRT5, COL9A2, FAAH2, TNFSF10, C6orf15, NSUN7, SPTLC3, GEM, SPATC1L, CCN5, E2F7, GABRP, NXPH4, MYBPC1, ARL14, TEAD4, NWD1, APOBEC3A, ADAMTS2, NR2F2, RPS4Y1, SLAMF7, SLC8A1, KANK1, DKK2, SLC7A2, ZNF544, EPHB1, ANOS1, PHGDH, CD2, GAA, GPBAR1, PNMA8A, CXCL1, LRRC3B, ADRA2A, EPS8L1, AGR2, DHRS13, RFTN1, MAST1, SDSL, MYH7, FILIP1L, RAET1L, BST2, CD9, ECRG4, PRKD1, HGD, TIMP4, CR2, C4BPA, PTGR1, SEMA5A, MMP7, IGLL5, AK4, TMEM47, MNS1, GRB10, ASPHD1, KRT86, SPINK4, SYTL2, CYP2D6, FAM181B, PCOLCE2, GALNT15, CLEC2L, BID, PTGER4, S100A2, ZNF83, GGTA1, CD247, CST6, SLC45A3, VEPH1, GPX3, CTSS, PAG1, SERPINA3, NQO1, E2F5, DEF6, MARCKSL1, PI3, DPT, HERC5, SULF1, NACAD, CCN1, TSPAN8, CDH10, MT1G, GPR160, ADORA2B, KRT15, EVPL, CFI, GAS1, TFPI2, SPINT2, MOXD1, CCL28, SLAIN1, HOXA7, CTSW, GRIK5, RNF128, GALNT3, SLC25A16, COL22A1, GMFG, MBOAT2, CAAP1, SPMIP5, OLIG2, AKR1B10, HSBP1L1, GABRE, GPRC5A, ADCYAP1R1, ADCY8, IGFBP1, SERTAD4, ASNS, PRSS21, PLEKHG4, CD1C, CXCL6, HBB, PRR16
